Paper: PMC7060473
Gene lists read by software from the paper's tables and supplementary files (Rummagene). Names were converted to human gene symbols, whatever the organism studied; row order is not kept.

Column: CAS-111-1008.nxml--Unnamed_0
Caption: cancer depth (pT1b‐2 vs pT3‐4) or cancer stage (pStage I/II vs pStage III/IV) (Table **6**)  Relationship between immunohistochemical status and TNM stage in solid‐type poorly differentiated adenocarcinomaspT1b‐2n = 15; n (%)ARID1AComplete/partial lossRetainedINI1BRG1BRMBAF155BAF170
Genes (6): ARID1A SMARCA2 SMARCA4 SMARCB1 SMARCC1 SMARCC2
